Paper: PMC11911009
Gene lists read by software from the paper's tables and supplementary files (Rummagene). Names were converted to human gene symbols, whatever the organism studied; row order is not kept.

Column: geae008.nxml-Table_2-Gene
Genes (15): CD38 TNFRSF1B ALOX5 MUC17 MUC12 IL12B CD14 IFNG LBP TNF CXCL8 ABCB1 IL10 IL6 NFKB1

Column: geae008.nxml-Table_4-Pathway_gene; geae008.nxml-Table_5-Pathway_gene; geae008_suppl_supplementary_tables.xlsx-Supplementary_Table_1-Unnamed_2
Genes (22): CD14 MYD88 CXCL8 ALOX5 TLR4 IL6 IL10 TNFRSF1B LBP IL18 IL10RA NFKB1 MUC12 IL12A MUC1 IFNG MUC17 IL12B TNF ABCB1 LY96 CD38
